Paper: PMC11432178
Source: Rummagene, which extracts columns of genes from supplementary tables. Genes are given as human symbols even where the study used another organism, and not in the table's order.

Column: ijms-25-09760.nxml-Table_2-Marker
Genes (6): PDPN, WT1, DPP4, SLC2A1, PROM1, PECAM1
